Paper: PMC12818594
Source: Rummagene, which extracts columns of genes from supplementary tables. Genes are given as human symbols even where the study used another organism, and not in the table's order.

Column: pone.0339560.s002.xlsx-表达量差异详情表_logFC-1_5-Gene_name
Genes (1249): A3GALT2, A4GALT, ACE2, ACHE, ACKR2, ACKR4, ACKR5, ACLY, ACOD1, ACP3, ACSF2, ACSL3, ACSL4, ACSS1, ACSS2, ACTA2, ACTC1, ACTG2, ADAM15, ADAM28, ADAM9, ADAMDEC1, ADAMTS15, ADAMTS4, ADAMTS9, ADAMTSL4, ADCY1, ADCY10, ADCY4, ADGB, ADGRF5, ADGRG3, ADGRL3, ADGRL4, ADGRV1, ADM2, ADORA2B, ADORA3, ADRB2, AFP, AGBL2, AGBL4, AGER, AGMO, AGRP, AK7, AK8, AK9, AKAP14, AKAP5, AKAP6, ALB, ALDH1A1, ALDH1B1, ALDH4A1, ALDH5A1, ALDOC, AMIGO2, AMPD3, ANGPTL2, ANGPTL4, ANK2, ANKMY1, ANKRD29, ANKRD45, ANKRD6, ANLN, ANO4, ANXA3, ANXA8, APOLD1, ARAP2, ARC, ARG2, ARHGAP22, ARHGAP6, ARHGAP8, ARHGEF19, ARHGEF26, ARHGEF9, ARL4D, ARL5C, ARMC2, ARMC3, ARMCX4, ARMH1, ARRDC2, ARSJ, ASCL1, ASGR1, ASNS, ASPNAT, ASTN1, ATOH8, ATP13A4, ATP1A3, ATP1B2, ATP2C2, ATP6V1B1, ATP6V1C2, ATP8A2, AZGP1, B3GNT3, B3GNT8, B4GALNT3, BACE2, BATF, BATF2, BBOF1, BCAR3, BCAS1, BCHE, BCL11B, BCL2L1, BCL3, BDH1, BDH2, BEND7, BHLHE41, BIRC3, BLVRB, BMPER, BMPR1B, BMPR2, BOK, BPHL, BRSK2, BSN, BST1, BTBD16, BTG3, C1QTNF3, C5AR1, CABCOCO1, CACNA1G, CACNA1H, CACNA2D2, CADM2, CAGE1, CALCRL, CALHM6, CALML4, CALR, CAMK1D, CARD11, CARMIL1, CASKIN2, CASP4, CASQ2, CAT, CATIP, CBARP, CCDC13, CCDC17, CCDC180, CCDC184, CCDC187, CCDC191, CCDC3, CCDC30, CCDC40, CCDC60, CCDC81, CCDC85A, CCDC88C, CCL17, CCL19, CCL2, CCL20, CCL3, CCL4, CCL7, CCM2L, CCN3, CCNA1, CCNB1, CCR1, CCR5, CCR7, CCRL2, CD14, CD177, CD207, CD274, CD300LF, CD302, CD33, CD4, CD5, CD55, CD63, CD93, CD96, CDC20, CDC42EP4, CDHR3, CDHR4, CDKL1, CDKL4, CDKN1A, CDKN2B, CDS1, CEBPD, CELF6, CENPA, CERS6, CFAP100, CFAP126, CFAP141, CFAP157, CFAP161, CFAP206, CFAP221, CFAP251, CFAP276, CFAP299, CFAP300, CFAP43, CFAP44, CFAP46, CFAP47, CFAP52, CFAP54, CFAP57, CFAP61, CFAP65, CFAP68, CFAP70, CFAP77, CFAP91, CFAP95, CFAP97D2, CFB, CFLAR, CH25H, CHAD, CHADL, CHCHD6, CHGB, CHI3L1, CHRM1, CHST10, CIDEA, CILP2, CIMAP1B, CIMAP3, CIMIP2C, CISH, CIT, CKAP2L, CLCA1, CLDN10, CLDN23, CLDN8, CLEC1A, CLEC2D, CLEC4D, CLEC4E, CLEC5A, CLIC4, CLIC5, CLXN, CLYBL, CMA1, CNGA2, CNKSR2, CNN1, CNTN4, COL11A1, COL11A2, COL14A1, COL15A1, COL26A1, COL4A1, COL4A2, COL4A3, COL4A4, COMP, CORIN, CP, CPAP, CPE, CPNE5, CPQ, CPXM2, CRACD, CRACDL, CRELD2, CRIP3, CRMP1, CROCC2, CRYGN, CSF1, CSF2, CSF3, CSF3R, CSGALNACT1, CSRNP1, CSTB, CTNNA3, CTPS1, CTSC, CTSH, CTSZ, CTTNBP2NL, CTXN1, CXCL1, CXCL10, CXCL11, CXCL16, CXCL2, CXCL3, CXCL5, CXCL9, CXCR2, CXXC4, CXXC5, CYFIP2, CYP1A1, CYP26B1, CYP2S1, CYP7B1, CYREN, CYYR1, DAW1, DBNDD1, DBP, DCAF12L1, DCBLD1, DCDC2, DCDC2B, DDC, DDO, DEGS2, DENND3, DERL3, DGAT2, DHTKD1, DIRAS2, DIXDC1, DLEC1, DLGAP1, DLL1, DNAAF1, DNAAF11, DNAAF19, DNAAF4, DNAH1, DNAH10, DNAH12, DNAH5, DNAH6, DNAH9, DNAI1, DNAI2, DNAI3, DNAI4, DNAI7, DNAJA4, DNAJB13, DNAJC3, DNALI1, DNER, DNTT, DOK5, DPP6, DRC10, DRC11, DRC12, DRC2, DRC3, DRC5, DRC7, DRC8, DSG2, DTX1, DTX3L, DTX4, DUSP23, DUSP7, DYNC2H1, DYNC2LI1, DYNLRB2, DYNLT4, DZANK1, DZIP1, ECM2, ECRG4, ECSCR, ECT2L, EDAR, EDARADD, EDN1, EDN2, EFCAB10, EFHB, EFHC1, EFHC2, EFNB1, EGFL8, EGR3, EHD1, EHD2, EIF2AK2, ELAPOR1, ELAPOR2, ELMOD1, ELOVL6, EMILIN1, ENC1, ENG, ENKUR, ENO4, ENPP1, ENPP6, ENTPD1, ENTPD5, ENTREP1, EPHX4, EPM2A, EPN2, ERAP1, ESD, EXOC3L4, F10, F2, F2R, F5, FADS3, FAM107A, FAM107B, FAM110D, FAM124A, FAM161A, FAM161B, FAM171B, FAM178B, FAM47E, FAM78A, FAM81A, FANCD2, FANK1, FAS, FASN, FBLN7, FBXL13, FBXL2, FBXL5, FBXO16, FBXO2, FBXO36, FCGBP, FCGR1A, FCMR, FER1L6, FETUB, FEZ1, FGF12, FGF16, FGG, FGL1, FHAD1, FHDC1, FHIT, FHL2, FHOD3, FIBIN, FKBP14, FKBP5, FLRT3, FLT3, FMNL2, FMO3, FMOD, FN3K, FNBP1L, FNDC5, FNIP2, FOSL1, FOXC1, FOXD4, FOXL1, FOXS1, FPR2, FPR3, FREM2, FSBP, FSD1L, FSD2, FSIP1, FST, FSTL3, FTH1, FXYD2, FXYD3, FZD9, GADD45B, GADD45G, GALM, GATA2, GBP2, GBP3, GBP4, GBP5, GBP6, GBP7, GDA, GDF10, GDF15, GFRA1, GFRA3, GFRA4, GGT1, GLA, GLT8D2, GMPR, GNAZ, GPR137C, GPR155, GPR27, GPR34, GPR37, GPR84, GPRC5A, GPRC5C, GPRIN2, GPT, GPX3, GRAP2, GRIA4, GRINA, GRK5, GSDMD, GSG1L, GSTM2, GYS2, H1-4, H4C8, H6PD, HACD4, HACL1, HAMP, HBEGF, HCK, HCN4, HDAC11, HECW2, HEPACAM, HERC6, HIF3A, HILPDA, HK3, HLF, HMOX1, HPGD, HPSE2, HPX, HRCT1, HS6ST2, HSD11B2, HSPA2, HSPA5, HTR1B, HTRA4, HVCN1, HYAL2, HYDIN, HYOU1, ICAM1, ID1, ID4, IDO1, IER3, IFIH1, IFIT1, IFIT2, IFIT3, IFITM2, IFITM3, IFNG, IFRD1, IFT70B, IFT81, IFT88, IGFBPL1, IGFLR1, IGLON5, IGSF1, IGSF11, IKZF4, IL10, IL17A, IL18BP, IL1B, IL1RN, IL23A, IL34, IL4R, IL6, INSIG1, IQCH, IRAG1, IRF1, IRGM, ISG15, ISLR, ISM1, ITGA3, ITGB6, ITGBL1, ITK, ITPKA, ITPRID1, ITPRIPL2, JADE2, JAK3, JAKMIP1, JAM3, JDP2, JPH2, JUN, KANK3, KATNAL2, KCND3, KCNG2, KCNH2, KCNH3, KCNIP4, KCNJ13, KCNJ15, KCNJ3, KCNMA1, KCNMB1, KCNN2, KCNRG, KCNT1, KIF14, KIF1A, KIF20A, KIF21A, KIF21B, KIF5A, KIF6, KIF9, KLF7, KLHDC9, KLHL2, KLK1, KMO, KNDC1, KRT17, KRT23, KRT7, KY, LAMA1, LAMC2, LAP3, LCN2, LDHB, LDLRAD1, LEF1, LEFTY1, LGALS9, LGR6, LHB, LIAT1, LIN28A, LIPG, LITAF, LMNTD1, LNX1, LONRF1, LONRF2, LOX, LPAR3, LPIN2, LRG1, LRGUK, LRIG1, LRRC10, LRRC10B, LRRC23, LRRC26, LRRC3B, LRRC46, LRRC4B, LRRC51, LRRC56, LRRC74B, LRRC8A, LRRN2, LRRN3, LSAMP, LSP1, LY6S, LYNX1, LYPD2, LYPD6, LYVE1, LYZL4, MAD2L2, MAJIN, MAN2A1, MANF, MAP1A, MAP1B, MAP3K19, MAP3K20, MAP3K6, MAP3K7CL, MAP3K8, MAPK10, MAPK15, MAPK8IP1, MAPK8IP2, MARCHF4, MARCKS, MARCO, MBD1, MCF2L, MCTP1, MDH1, MDH1B, ME1, MEFV, MEIG1, MELK, MERTK, MGAT3, MIA, MLF1, MLKL, MMP14, MMP19, MMP25, MMP3, MMP8, MMP9, MNMIP1, MOGAT1, MORN1, MORN3, MORN5, MOV10L1, MR1, MS4A15, MS4A3, MSR1, MST1, MTHFD2, MTTP, MTUS2, MUSTN1, MVP, MXD1, MYB, MYBPC3, MYBPHL, MYCBPAP, MYCL, MYD88, MYH11, MYL4, MYL7, MYL9, MYMK, MYO1H, MYOC, MYRIP, MYZAP, NACAD, NAMPT, NCAM1, NCS1, NDN, NDP, NDRG4, NECAB1, NECTIN4, NEFM, NEK11, NEK5, NEK6, NET1, NFIL3, NFKB2, NFKBIA, NFKBIZ, NGEF, NGFR, NIPSNAP2, NKD1, NLGN3, NLRC3, NLRC5, NLRP12, NLRP3, NME5, NME9, NNAT, NOD1, NOXO1, NPHP1, NPTX2, NR1H3, NR3C2, NR4A1, NR4A2, NRG1, NRM, NSG1, NSG2, NTRK2, NTRK3, NUPR1, OAS2, OCSTAMP, ODAD1, ODAD2, ODAD4, OLFM4, OLFML2B, OPCML, OPN4, OPTC, OR2V1, ORM1, ORM2, OSCP1, OSM, OSMR, OXCT1, OXTR, P2RX6, P2RY13, PACRG, PACSIN1, PADI2, PAM, PAPPA, PARD6B, PARP10, PARP12, PARP14, PARP9, PAX5, PCDHA1, PCLO, PCP4L1, PCSK6, PDCD1, PDCD4, PDE1C, PDGFRA, PDGFRL, PDIA4, PDK1, PDK4, PDLIM4, PDPN, PGF, PGS1, PHYHD1, PI16, PICALM, PIERCE2, PIH1D2, PIM1, PIPOX, PIR, PKD2, PLA1A, PLA2G5, PLA2G7, PLAUR, PLB1, PLEKHA6, PLK5, PLOD3, PLPP1, PLPP7, PMAIP1, PMP2, PNCK, PNMA1, PON1, POPDC1, POPDC2, PPIL6, PPM1E, PPP1R36, PPP2R2B, PPY, PRAM1, PRKAA2, PRKAG2, PRKCQ, PRKG2, PROB1, PROC, PROK2, PRPH, PRR16, PRRG3, PRSS35, PRUNE2, PRX, PSMB10, PSMB8, PSME2, PTAFR, PTGS1, PTPRO, PXDC1, PXYLP1, QKI, RAB11FIP4, RAB17, RAB20, RAB36, RAC3, RAI14, RAMP1, RAMP2, RAP1GAP2, RAPGEF3, RAPGEF5, RASL11A, RASSF1, RASSF10, RBFOX3, RBM20, RBP4, RBPMS2, RCOR2, REC8, REEP2, RELB, RESF1, RGCC, RGS1, RGS12, RGS22, RHBDF2, RHBG, RHOJ, RIBC1, RIIAD1, RIN3, RIPK3, RND1, RNF19B, RNF213, ROBO4, RP1, RPAIN, RSAD2, RSPH1, RSPH10B, RSPH14, RSPH4A, RTKN2, S100A8, S100A9, S100B, S1PR1, SAA1, SAA2, SAA4, SACK1F, SAMD13, SAMHD1, SATB1, SAXO6, SBK1, SBK3, SBNO2, SBSPON, SCARA3, SCG2, SCG3, SCG5, SCGB1A1, SCGB1C1, SCGB3A2, SCML4, SCN5A, SCNN1G, SDF2L1, SEC14L5, SELE, SEMA3A, SEMA3F, SEMA6B, SEMA6C, SEMA7A, SERINC3, SERPINA10, SERPINB9, SERPIND1, SERPINF1, SERTAD4, SESN3, SFRP4, SFTPD, SGK1, SGMS1, SH2D3C, SH3BGR, SH3GL2, SH3PXD2B, SHANK2, SHANK3, SHPK, SHROOM2, SIDT1, SIX1, SIX4, SLAMF8, SLC10A5, SLC10A6, SLC11A1, SLC14A1, SLC15A3, SLC16A11, SLC16A7, SLC17A7, SLC18A3, SLC22A12, SLC23A1, SLC23A2, SLC25A1, SLC26A2, SLC26A4, SLC2A4, SLC2A5, SLC35B1, SLC35D3, SLC39A14, SLC39A4, SLC39A8, SLC3A2, SLC40A1, SLC43A3, SLC46A3, SLC4A5, SLC5A7, SLC6A14, SLC6A17, SLC7A11, SLC7A14, SLC8A2, SLC8A3, SLC9A2, SLCO2A1, SLCO3A1, SLFN5, SMAD7, SMARCA1, SMCO1, SMIM38, SMIM5, SMTN, SNAP25, SNAP91, SNRPN, SOAT2, SOCS1, SOCS3, SORBS2, SORD, SOWAHA, SPA17, SPAAR, SPACA9, SPAG16, SPAG17, SPAG5, SPAG8, SPATA17, SPATA6L, SPEF2, SPHK1, SPHKAP, SPON1, SPP1, SPRN, SPRY4, SPTLC3, SRGAP3, SRXN1, SSPN, ST3GAL1, ST8SIA1, STAT1, STAT2, STEAP4, STK10, STMN3, STMND1, STPG1, STUM, STX11, STX1B, SULT1A1, SULT1B1, SULT4A1, SUSD5, SUSD6, SV2C, SVEP1, SYCP2, SYNGR3, SYNPO2, SYP, SYT1, SYT12, SYT5, SYT9, TAGLN, TAP1, TAP2, TAPBP, TAPBPL, TARM1, TBATA, TBC1D2, TBX3, TCEAL3, TCN2, TCP11, TECR, TEKT1, TEKT2, TEKT4, TENM3, TENT5C, TFF2, TGM2, THRSP, TIAM1, TIMELESS, TIMP1, TINAGL1, TKT, TLE1, TM6SF2, TMEM106A, TMEM116, TMEM140, TMEM176A, TMEM176B, TMEM179, TMEM212, TMEM220, TMEM232, TMEM243, TMEM25, TMEM37, TMPRSS13, TMTC4, TNF, TNFAIP2, TNFAIP3, TNFRSF12A, TNFRSF1A, TNFRSF9, TNFSF14, TNIP3, TNN, TNNI3, TNNI3K, TNNT2, TNR, TOB1, TOX, TOX2, TPPP3, TRAFD1, TREM1, TRIM16, TRIM21, TRIM7, TRMT9B, TRPM1, TRPM2, TRPV6, TSNAXIP1, TSPAN11, TST, TSTD1, TTC12, TTC29, TTC34, TTC8, TTLL7, TTLL9, TUB, TUBA1C, TYRO3, UBA7, UBD, UBXN10, UBXN11, UCHL1, ULK4, UNC79, UPB1, UPK1A, UPK2, UPK3BL1, UPP1, USP2, USP28, VCAM1, VEGFA, VIPR1, VPREB3, VSTM4, VWA3A, VWA3B, VWC2, WARS1, WDPCP, WDR31, WDR93, WFDC1, WFDC8, WIF1, WIPF3, WNT11, WNT7A, WNT7B, WSCD2, XAF1, XDH, XKRX, ZAP70, ZBP1, ZBTB16, ZC3H6, ZFAND1, ZFP57, ZFYVE28, ZMYND10, ZMYND12, ZMYND15, ZNF697, ZSCAN18

Column: pone.0339560.s003.xlsx-Sheet_1-Only_DEGs
Genes (1178): A3GALT2, A4GALT, ACE2, ACHE, ACKR2, ACKR4, ACKR5, ACLY, ACOD1, ACP3, ACSS1, ACSS2, ACTA2, ACTC1, ACTG2, ADAM15, ADAM28, ADAM9, ADAMDEC1, ADAMTS15, ADAMTS4, ADAMTS9, ADAMTSL4, ADCY1, ADCY10, ADCY4, ADGB, ADGRF5, ADGRG3, ADGRL3, ADGRL4, ADGRV1, ADM2, ADORA2B, ADORA3, ADRB2, AFP, AGBL2, AGBL4, AGER, AGMO, AGRP, AK7, AK8, AK9, AKAP14, AKAP5, AKAP6, ALDH1A1, ALDH1B1, ALDH4A1, ALDH5A1, ALDOC, AMIGO2, AMPD3, ANGPTL2, ANGPTL4, ANK2, ANKMY1, ANKRD29, ANKRD45, ANKRD6, ANLN, ANO4, ANXA3, ANXA8, APOLD1, ARAP2, ARC, ARG2, ARHGAP22, ARHGAP6, ARHGAP8, ARHGEF19, ARHGEF26, ARHGEF9, ARL4D, ARL5C, ARMC2, ARMC3, ARMCX4, ARMH1, ARRDC2, ARSJ, ASCL1, ASGR1, ASPNAT, ASTN1, ATOH8, ATP13A4, ATP1A3, ATP1B2, ATP2C2, ATP6V1B1, ATP6V1C2, ATP8A2, AZGP1, B3GNT3, B3GNT8, B4GALNT3, BATF, BATF2, BBOF1, BCAR3, BCAS1, BCHE, BCL11B, BCL3, BDH1, BDH2, BEND7, BHLHE41, BLVRB, BMPER, BMPR1B, BMPR2, BOK, BPHL, BRSK2, BSN, BST1, BTBD16, BTG3, C1QTNF3, C5AR1, CABCOCO1, CACNA1G, CACNA1H, CACNA2D2, CADM2, CAGE1, CALCRL, CALHM6, CALML4, CALR, CAMK1D, CARD11, CARMIL1, CASKIN2, CASQ2, CAT, CATIP, CBARP, CCDC13, CCDC17, CCDC180, CCDC184, CCDC187, CCDC191, CCDC3, CCDC30, CCDC40, CCDC60, CCDC81, CCDC85A, CCDC88C, CCL17, CCL19, CCL20, CCL3, CCL4, CCL7, CCM2L, CCN3, CCNA1, CCNB1, CCR1, CCR5, CCR7, CCRL2, CD14, CD177, CD207, CD300LF, CD302, CD33, CD4, CD5, CD55, CD63, CD93, CD96, CDC20, CDC42EP4, CDHR3, CDHR4, CDKL1, CDKL4, CDKN2B, CDS1, CEBPD, CELF6, CENPA, CERS6, CFAP100, CFAP126, CFAP141, CFAP157, CFAP161, CFAP206, CFAP221, CFAP251, CFAP276, CFAP299, CFAP300, CFAP43, CFAP44, CFAP46, CFAP47, CFAP52, CFAP54, CFAP57, CFAP61, CFAP65, CFAP68, CFAP70, CFAP77, CFAP91, CFAP95, CFAP97D2, CFB, CH25H, CHAD, CHADL, CHCHD6, CHGB, CHI3L1, CHRM1, CHST10, CIDEA, CILP2, CIMAP1B, CIMAP3, CIMIP2C, CISH, CIT, CKAP2L, CLCA1, CLDN10, CLDN23, CLDN8, CLEC1A, CLEC2D, CLEC4D, CLEC4E, CLEC5A, CLIC4, CLIC5, CLXN, CLYBL, CMA1, CNGA2, CNKSR2, CNN1, CNTN4, COL11A1, COL11A2, COL14A1, COL15A1, COL26A1, COL4A1, COL4A2, COL4A3, COL4A4, COMP, CORIN, CP, CPAP, CPE, CPNE5, CPQ, CPXM2, CRACD, CRACDL, CRELD2, CRIP3, CRMP1, CROCC2, CRYGN, CSF1, CSF2, CSF3, CSF3R, CSGALNACT1, CSRNP1, CSTB, CTNNA3, CTPS1, CTTNBP2NL, CTXN1, CXCL1, CXCL10, CXCL11, CXCL16, CXCL3, CXCL5, CXCL9, CXCR2, CXXC4, CXXC5, CYFIP2, CYP1A1, CYP26B1, CYP2S1, CYP7B1, CYREN, CYYR1, DAW1, DBNDD1, DBP, DCAF12L1, DCBLD1, DCDC2, DCDC2B, DDC, DDO, DEGS2, DENND3, DERL3, DGAT2, DHTKD1, DIRAS2, DIXDC1, DLEC1, DLGAP1, DLL1, DNAAF1, DNAAF11, DNAAF19, DNAAF4, DNAH1, DNAH10, DNAH12, DNAH5, DNAH6, DNAH9, DNAI1, DNAI2, DNAI3, DNAI4, DNAI7, DNAJA4, DNAJB13, DNAJC3, DNALI1, DNER, DNTT, DOK5, DPP6, DRC10, DRC11, DRC12, DRC2, DRC3, DRC5, DRC7, DRC8, DSG2, DTX1, DTX3L, DTX4, DUSP23, DUSP7, DYNC2H1, DYNC2LI1, DYNLRB2, DYNLT4, DZANK1, DZIP1, ECM2, ECRG4, ECSCR, ECT2L, EDAR, EDARADD, EDN1, EDN2, EFCAB10, EFHB, EFHC1, EFHC2, EFNB1, EGFL8, EGR3, EHD1, EHD2, ELAPOR1, ELAPOR2, ELMOD1, ELOVL6, EMILIN1, ENC1, ENG, ENKUR, ENO4, ENPP1, ENPP6, ENTPD1, ENTPD5, ENTREP1, EPHX4, EPM2A, EPN2, ERAP1, ESD, EXOC3L4, F10, F2, F2R, F5, FADS3, FAM107A, FAM107B, FAM110D, FAM124A, FAM161A, FAM161B, FAM171B, FAM178B, FAM47E, FAM78A, FAM81A, FANK1, FASN, FBLN7, FBXL13, FBXL2, FBXL5, FBXO16, FBXO2, FBXO36, FCGBP, FCGR1A, FCMR, FER1L6, FETUB, FEZ1, FGF12, FGF16, FGG, FGL1, FHAD1, FHDC1, FHIT, FHL2, FHOD3, FIBIN, FKBP14, FKBP5, FLRT3, FMNL2, FMO3, FMOD, FN3K, FNBP1L, FNDC5, FNIP2, FOSL1, FOXC1, FOXD4, FOXL1, FOXS1, FPR2, FPR3, FREM2, FSBP, FSD1L, FSD2, FSIP1, FST, FSTL3, FXYD2, FXYD3, FZD9, GALM, GATA2, GBP2, GBP3, GBP4, GBP5, GBP6, GBP7, GDA, GDF10, GFRA1, GFRA3, GFRA4, GGT1, GLA, GLT8D2, GMPR, GNAZ, GPR137C, GPR155, GPR27, GPR34, GPR37, GPR84, GPRC5A, GPRC5C, GPRIN2, GPT, GPX3, GRAP2, GRIA4, GRINA, GRK5, GSG1L, GSTM2, GYS2, H1-4, H4C8, H6PD, HACD4, HACL1, HBEGF, HCN4, HDAC11, HECW2, HEPACAM, HERC6, HIF3A, HK3, HLF, HPGD, HPSE2, HPX, HRCT1, HS6ST2, HSD11B2, HSPA2, HTR1B, HTRA4, HVCN1, HYAL2, HYDIN, HYOU1, ID1, ID4, IDO1, IER3, IFIH1, IFIT1, IFIT2, IFIT3, IFITM2, IFITM3, IFRD1, IFT70B, IFT81, IFT88, IGFBPL1, IGFLR1, IGLON5, IGSF1, IGSF11, IKZF4, IL10, IL17A, IL18BP, IL1RN, IL23A, IL34, IL4R, INSIG1, IQCH, IRAG1, IRF1, IRGM, ISG15, ISLR, ISM1, ITGB6, ITGBL1, ITK, ITPKA, ITPRID1, ITPRIPL2, JADE2, JAKMIP1, JAM3, JPH2, KANK3, KATNAL2, KCND3, KCNG2, KCNH2, KCNH3, KCNIP4, KCNJ13, KCNJ15, KCNJ3, KCNMA1, KCNMB1, KCNN2, KCNRG, KCNT1, KIF14, KIF1A, KIF20A, KIF21A, KIF21B, KIF5A, KIF6, KIF9, KLF7, KLHDC9, KLHL2, KLK1, KMO, KNDC1, KRT17, KRT23, KRT7, KY, LAMA1, LAMC2, LAP3, LCN2, LDHB, LDLRAD1, LEF1, LEFTY1, LGALS9, LGR6, LHB, LIAT1, LIN28A, LIPG, LITAF, LMNTD1, LNX1, LONRF1, LONRF2, LOX, LPAR3, LPIN2, LRG1, LRGUK, LRIG1, LRRC10, LRRC10B, LRRC23, LRRC26, LRRC3B, LRRC46, LRRC4B, LRRC51, LRRC56, LRRC74B, LRRC8A, LRRN2, LRRN3, LSAMP, LSP1, LY6S, LYNX1, LYPD2, LYPD6, LYVE1, LYZL4, MAD2L2, MAJIN, MAN2A1, MANF, MAP1A, MAP1B, MAP3K19, MAP3K20, MAP3K6, MAP3K7CL, MAP3K8, MAPK15, MAPK8IP2, MARCHF4, MARCKS, MARCO, MBD1, MCF2L, MCTP1, MDH1, MDH1B, ME1, MEFV, MEIG1, MELK, MERTK, MGAT3, MLF1, MMP14, MMP19, MMP25, MMP3, MMP8, MMP9, MNMIP1, MOGAT1, MORN1, MORN3, MORN5, MOV10L1, MR1, MS4A15, MS4A3, MSR1, MST1, MTHFD2, MTTP, MTUS2, MUSTN1, MVP, MXD1, MYBPC3, MYBPHL, MYCBPAP, MYCL, MYD88, MYH11, MYL4, MYL7, MYL9, MYMK, MYO1H, MYOC, MYRIP, MYZAP, NACAD, NCAM1, NCS1, NDN, NDP, NDRG4, NECAB1, NECTIN4, NEFM, NEK11, NEK5, NEK6, NET1, NFIL3, NFKB2, NFKBIZ, NGEF, NGFR, NIPSNAP2, NKD1, NLGN3, NLRC3, NLRC5, NLRP12, NME5, NME9, NNAT, NOXO1, NPHP1, NPTX2, NR1H3, NR3C2, NR4A1, NR4A2, NRM, NSG1, NSG2, NTRK2, NTRK3, NUPR1, OAS2, OCSTAMP, ODAD1, ODAD2, ODAD4, OLFM4, OLFML2B, OPCML, OPN4, OPTC, OR2V1, ORM1, ORM2, OSCP1, OSM, OSMR, OXCT1, OXTR, P2RX6, P2RY13, PACRG, PACSIN1, PAM, PAPPA, PARD6B, PARP10, PARP12, PARP14, PARP9, PAX5, PCDHA1, PCLO, PCP4L1, PCSK6, PDCD4, PDGFRA, PDGFRL, PDIA4, PDK1, PDK4, PDLIM4, PDPN, PGF, PGS1, PHYHD1, PI16, PICALM, PIERCE2, PIH1D2, PIM1, PIPOX, PIR, PKD2, PLA1A, PLA2G5, PLA2G7, PLAUR, PLB1, PLEKHA6, PLK5, PLOD3, PLPP1, PLPP7, PMP2, PNCK, PNMA1, PON1, POPDC1, POPDC2, PPIL6, PPM1E, PPP1R36, PPP2R2B, PPY, PRAM1, PRKAG2, PRKG2, PROB1, PROC, PROK2, PRPH, PRR16, PRRG3, PRSS35, PRUNE2, PRX, PSMB10, PSMB8, PSME2, PTAFR, PTGS1, PTPRO, PXDC1, PXYLP1, QKI, RAB11FIP4, RAB17, RAB20, RAB36, RAC3, RAI14, RAMP1, RAMP2, RAP1GAP2, RAPGEF3, RAPGEF5, RASL11A, RASSF1, RASSF10, RBFOX3, RBM20, RBP4, RBPMS2, RCOR2, REC8, REEP2, RELB, RESF1, RGCC, RGS1, RGS12, RGS22, RHBDF2, RHBG, RHOJ, RIBC1, RIIAD1, RIN3, RND1, RNF19B, RNF213, ROBO4, RP1, RPAIN, RSAD2, RSPH1, RSPH10B, RSPH14, RSPH4A, RTKN2, S100A8, S100A9, S100B, S1PR1, SAA1, SAA2, SAA4, SACK1F, SAMD13, SAMHD1, SATB1, SAXO6, SBK1, SBK3, SBNO2, SBSPON, SCARA3, SCG2, SCG3, SCG5, SCGB1A1, SCGB1C1, SCGB3A2, SCML4, SCN5A, SCNN1G, SDF2L1, SEC14L5, SELE, SEMA3A, SEMA3F, SEMA6B, SEMA6C, SEMA7A, SERINC3, SERPINA10, SERPINB9, SERPIND1, SERPINF1, SERTAD4, SESN3, SFRP4, SFTPD, SGK1, SGMS1, SH2D3C, SH3BGR, SH3GL2, SH3PXD2B, SHANK2, SHANK3, SHPK, SHROOM2, SIDT1, SIX1, SIX4, SLAMF8, SLC10A5, SLC10A6, SLC11A1, SLC14A1, SLC15A3, SLC16A11, SLC16A7, SLC17A7, SLC18A3, SLC22A12, SLC23A1, SLC23A2, SLC25A1, SLC26A2, SLC26A4, SLC2A4, SLC2A5, SLC35B1, SLC35D3, SLC39A14, SLC39A4, SLC39A8, SLC43A3, SLC46A3, SLC4A5, SLC5A7, SLC6A14, SLC6A17, SLC7A14, SLC8A2, SLC8A3, SLC9A2, SLCO2A1, SLCO3A1, SLFN5, SMAD7, SMARCA1, SMCO1, SMIM38, SMIM5, SMTN, SNAP25, SNAP91, SNRPN, SOAT2, SOCS3, SORBS2, SORD, SOWAHA, SPA17, SPAAR, SPACA9, SPAG16, SPAG17, SPAG5, SPAG8, SPATA17, SPATA6L, SPEF2, SPHKAP, SPON1, SPP1, SPRN, SPRY4, SPTLC3, SRGAP3, SSPN, ST3GAL1, ST8SIA1, STEAP4, STK10, STMN3, STMND1, STPG1, STUM, STX11, STX1B, SULT1A1, SULT1B1, SULT4A1, SUSD5, SUSD6, SV2C, SVEP1, SYCP2, SYNGR3, SYNPO2, SYP, SYT1, SYT12, SYT5, SYT9, TAGLN, TAP1, TAP2, TAPBP, TAPBPL, TARM1, TBATA, TBC1D2, TBX3, TCEAL3, TCN2, TCP11, TECR, TEKT1, TEKT2, TEKT4, TENM3, TENT5C, TFF2, TGM2, THRSP, TIAM1, TIMELESS, TIMP1, TINAGL1, TKT, TLE1, TM6SF2, TMEM106A, TMEM116, TMEM140, TMEM176A, TMEM176B, TMEM179, TMEM212, TMEM220, TMEM232, TMEM243, TMEM25, TMEM37, TMPRSS13, TMTC4, TNFAIP2, TNFRSF12A, TNFRSF9, TNFSF14, TNIP3, TNN, TNNI3, TNNI3K, TNNT2, TNR, TOB1, TOX, TOX2, TPPP3, TRAFD1, TREM1, TRIM16, TRIM7, TRMT9B, TRPM1, TRPM2, TRPV6, TSNAXIP1, TSPAN11, TST, TSTD1, TTC12, TTC29, TTC34, TTC8, TTLL7, TTLL9, TUB, TYRO3, UBA7, UBD, UBXN10, UBXN11, UCHL1, ULK4, UNC79, UPB1, UPK1A, UPK2, UPK3BL1, UPP1, USP2, USP28, VCAM1, VIPR1, VPREB3, VSTM4, VWA3A, VWA3B, VWC2, WARS1, WDPCP, WDR31, WDR93, WFDC1, WFDC8, WIF1, WIPF3, WNT11, WNT7A, WNT7B, WSCD2, XAF1, XDH, XKRX, ZAP70, ZBTB16, ZC3H6, ZFAND1, ZFP57, ZFYVE28, ZMYND10, ZMYND12, ZMYND15, ZNF697, ZSCAN18

Column: pone.0339560.s003.xlsx-Sheet_1-Only_PCDs
Genes (731): ABCC1, ABL1, ABL2, ACO1, ACP2, ACTB, ACTG1, ACVR1B, ADPRS, AGFG1, AGPAT3, AHR, AIFM1, AIFM2, AIM2, AIRE, AKR1C1, AKR1C2, AKR1C3, AKT1, AKT2, AKT3, ALOX12, ALOX12B, ALOX15, ALOX15B, ALOX5, ALOXE3, AMBRA1, ANGPTL7, ANO6, ANXA2, APAF1, APOD, APOL1, AQP2, ARL8B, ARNT, ARRDC3, ARSA, ARSB, ATF3, ATF4, ATF6, ATG10, ATG101, ATG12, ATG13, ATG14, ATG16L1, ATG16L2, ATG2A, ATG2B, ATG3, ATG4A, ATG4B, ATG4C, ATG4D, ATG5, ATG7, ATG9A, ATG9B, ATIC, ATM, ATP13A2, ATP5IF1, ATP5MC3, ATP6V1G2, ATP7A, ATP7B, AURKA, BACH1, BAD, BAG1, BAG3, BAK1, BAP1, BAX, BBC3, BCL2, BCL2A1, BCL2L11, BECN1, BID, BIRC2, BIRC5, BIRC6, BMAL1, BNIP1, BNIP3, BNIP3L, BRD4, C1QL3, C9orf72, CA9, CACYBP, CALCOCO2, CAMK2A, CAMK2B, CAMK2D, CAMK2G, CAMKK2, CAMP, CANX, CAPG, CAPN1, CAPN10, CAPN2, CAPNS1, CARS1, CASP1, CASP10, CASP12, CASP2, CASP3, CASP5, CASP6, CASP7, CASP8, CASP9, CAV1, CBL, CBLB, CBLL1, CBS, CCR2, CD1D, CD36, CD44, CD46, CD86, CDC42, CDH1, CDK4, CDK6, CDKN1B, CDKN2A, CDO1, CEBPG, CHAC1, CHCHD4, CHEK1, CHMP1A, CHMP1B, CHMP2A, CHMP2B, CHMP3, CHMP4A, CHMP4B, CHMP4C, CHMP5, CHMP6, CHMP7, CHUK, CISD1, CISD2, CLCN7, CLDN5, CLN3, CS, CSF2RB, CSNK1A1, CSNK1E, CTNND1, CTSB, CTSD, CTSF, CTSK, CTSL, CTSO, CTSS, CTSV, CTSW, CUL1, CUL3, CX3CL1, CXCR4, CYBB, CYCS, CYLD, DAB2IP, DACT1, DAPK1, DAPK2, DAXX, DDIT3, DDIT4, DDR1, DFFA, DFFB, DIABLO, DIRAS3, DLAT, DLC1, DLD, DNAJB1, DNAJB6, DNAJB9, DNM1L, DPP4, DRAM1, DRD4, DRD5, DUOX1, DUOX2, DUSP1, EDEM1, EEF2, EEF2K, EGF, EGFR, EGLN2, EI24, EIF2AK3, EIF2AK4, EIF2S1, EIF4EBP1, EIF4G1, EIF5B, ELANE, ELAVL1, EMC2, ENDOG, ENPP2, EPAS1, ERBB2, ERN1, ERO1A, FADD, FADS2, FAF1, FASLG, FBXW7, FDX1, FGFR2, FH, FKBP1A, FKBP1B, FLNC, FLT1, FOS, FOXO1, FOXO3, FTL, FTMT, FYCO1, G6PD, GAA, GABARAP, GABARAPL1, GABARAPL2, GABPB1, GABRA1, GADD45A, GAPDH, GBA1, GCH1, GCLC, GCSH, GLS, GLS2, GLUD1, GLUD2, GLUL, GNAI3, GOPC, GOT1, GPSM1, GPT2, GPX2, GPX4, GRID1, GRID2, GSDMA, GSDMB, GSDMC, GSDME, GSK3B, GZMB, H2AB1, H2AB2, H2AB3, H2AC1, H2AC11, H2AC12, H2AC13, H2AC14, H2AC15, H2AC16, H2AC17, H2AC18, H2AC19, H2AC20, H2AC21, H2AC25, H2AC4, H2AC6, H2AC7, H2AC8, H2AJ, H2AX, H2AZ1, H2AZ2, HAVCR1, HBA1, HDAC1, HDAC6, HELLS, HERC4, HERPUD1, HGS, HIC1, HIF1A, HMGB1, HNF4A, HRAS, HRK, HSD17B11, HSF1, HSP90AA1, HSP90AB1, HSPA1A, HSPA8, HSPB1, HSPB8, HTRA2, IAPP, IDH1, IFNB1, IFNGR1, IFNGR2, IGF1R, IKBKB, IKBKE, IKBKG, IL18, IL1A, IL1R1, IL24, IL3, IL33, IL3RA, IL6ST, ILKAP, IRAK1, IREB2, IRF3, IRF9, IRGM, ISCU, ITGA5, ITGA6, ITGB1, ITGB4, ITPR1, ITPR2, ITPR3, JAK1, JAK2, JMJD7-PLA2G4B, KCNB1, KDM7A, KEAP1, KIF5B, KLHL24, KRAS, LAMP1, LAMP2, LAMTOR5, LGALS8, LIAS, LIPT1, LMNB1, LMNB2, LONP1, LPCAT3, LPIN1, LURAP1L, MACROH2A1, MACROH2A2, MAEL, MAFG, MAP1LC3A, MAP1LC3B, MAP1LC3C, MAP2K1, MAP2K2, MAP2K7, MAP3K14, MAP3K5, MAP3K7, MAPK1, MAPK14, MAPK3, MAPK8, MAPK9, MARCHF1, MBTPS2, MCL1, MCOLN1, MCOLN2, MCOLN3, MID1, MIF, MIOX, MITF, MKRN2, MLST8, MMP1, MPO, MREG, MSTN, MT1G, MT3, MTDH, MTF1, MTMR14, MTOR, MUC1, MYC, MYH14, NAF1, NBR1, NCF2, NCKAP1, NCOA4, NEDD4, NF2, NFE2L2, NFKB1, NFS1, NGB, NGF, NKX2-3, NLRC4, NLRP1, NLRP2, NLRP6, NLRP7, NNMT, NOD2, NOS2, NOTCH3, NOX1, NOX3, NOX4, NOX5, NPC1, NQO1, NRAS, NRG2, NRG3, NTRK1, NUMB, OFD1, OGG1, OTUB1, OTUD1, OXSR1, P4HB, PADI4, PANX1, PARK7, PARP1, PARP2, PARP3, PARP4, PCK2, PDHA1, PDHB, PDPK1, PEA15, PEBP1, PELP1, PEX14, PEX3, PGAM4, PGAM5, PGD, PHKG2, PHLPP1, PIDD1, PIK3C3, PIK3CA, PIK3CB, PIK3CD, PIK3R1, PIK3R2, PIK3R3, PIK3R4, PINK1, PJVK, PKLR, PKM, PLA2G4A, PLA2G4B, PLA2G4C, PLA2G4D, PLA2G4E, PLA2G4F, PLCG1, PLEKHM1, PLIN2, PLIN4, PML, PPARG, PPIA, PPID, PPP1R15A, PRDX1, PRDX6, PRF1, PRKAA1, PRKAB1, PRKACA, PRKAR1A, PRKCD, PRKN, PROM1, PROM2, PSAT1, PTEN, PTGS2, PTK6, PTPN11, PTPN13, PYCARD, PYGB, PYGL, PYGM, RAB11A, RAB1A, RAB21, RAB24, RAB33B, RAB5A, RAB7A, RAC1, RACK1, RAD23B, RAF1, RB1, RB1CC1, RBCK1, RELA, RGS19, RGS4, RHEB, RHOA, RING1, RIPK1, RNF103-CHMP3, RNF146, RNF31, RNF40, RNF41, ROBO3, ROR2, RPL8, RPN1, RPS27A, RPS6KA3, RPS6KB1, RPTOR, RRM2, RUBCN, SAR1A, SAT1, SBF2, SCD, SCFD1, SCP2, SEC22B, SELENOS, SEPTIN4, SERPINA1, SERPINB3, SESN2, SETD1B, SH3GLB1, SHARPIN, SHC1, SHFL, SIGLEC15, SIRT1, SIRT2, SLC1A4, SLC1A5, SLC25A31, SLC25A4, SLC25A5, SLC25A6, SLC2A1, SLC2A12, SLC2A14, SLC2A3, SLC2A6, SLC2A8, SLC31A1, SLC38A1, SLC7A5, SLC8A1, SMCR8, SMPD1, SNX4, SP1, SPATA2, SPATA2L, SPNS1, SPTA1, SPTAN1, SQSTM1, SRC, ST13, STAT3, STAT4, STAT5A, STAT5B, STAT6, STEAP3, STING1, STK11, STK4, STMN1, STUB1, STX5, STX6, SUPT20H, TAB2, TAB3, TBK1, TF, TFAP2C, TFEB, TFR2, TFRC, TGFBR1, TGFBR2, TICAM1, TICAM2, TIFAB, TLR3, TLR4, TM9SF1, TMBIM4, TMEM131L, TMEM165, TMEM74, TNFRSF10A, TNFRSF10B, TNFSF10, TNK2, TP53, TP53AIP1, TP53INP2, TP63, TP73, TRADD, TRAF1, TRAF2, TRAF5, TRAF6, TRIB3, TRIM25, TRIM28, TRIM69, TRPM7, TSC1, TSC2, TSC22D3, TUBA1A, TUBA1B, TUBA3C, TUBA3D, TUBA3E, TUBA4A, TUBA8, TUBAL3, TUBE1, TUSC1, TXNIP, TXNRD1, TYK2, UBB, UBC, UBE2D1, UBE2D2, UBE2D3, UBE2E1, ULK1, ULK2, ULK3, USP10, USP21, UVRAG, VAMP3, VAMP7, VAMP8, VCP, VDAC1, VDAC2, VDAC3, VHL, VLDLR, VMP1, VPS11, VPS13C, VPS16, VPS18, VPS33A, VPS41, VPS4A, VPS4B, VTN, WDFY3, WDR45, WDR45B, WIPI1, WIPI2, XBP1, XIAP, XRCC5, YAP1, YWHAE, YY1AP1, ZEB1, ZFP36, ZFP69B, ZFYVE1, ZNF419, ZNF592

Column: pone.0339560.s003.xlsx-Sheet_1-DEGs_AND_PCDs
Genes (71): ACSF2, ACSL3, ACSL4, ALB, ASNS, BACE2, BCL2L1, BIRC3, CASP4, CCL2, CD274, CDKN1A, CFLAR, CTSC, CTSH, CTSZ, CXCL2, EIF2AK2, FANCD2, FAS, FLT3, FTH1, GADD45B, GADD45G, GDF15, GSDMD, HAMP, HCK, HILPDA, HMOX1, HSPA5, ICAM1, IFNG, IL1B, IL6, ITGA3, JAK3, JDP2, JUN, MAPK10, MAPK8IP1, MIA, MLKL, MYB, NAMPT, NFKBIA, NLRP3, NOD1, NRG1, PADI2, PDCD1, PDE1C, PMAIP1, PRKAA2, PRKCQ, RIPK3, SLC3A2, SLC40A1, SLC7A11, SOCS1, SPHK1, SRXN1, STAT1, STAT2, TNF, TNFAIP3, TNFRSF1A, TRIM21, TUBA1C, VEGFA, ZBP1

Column: pone.0339560.s004.txt--FeatureName
Genes (19): ACSL4, CFLAR, EIF2AK2, FAS, FLT3, FTH1, GADD45G, IL1B, JDP2, JUN, NAMPT, NFKBIA, NLRP3, NRG1, PRKCQ, SLC40A1, TNFRSF1A, TRIM21, VEGFA

Column: pone.0339560.s005.txt--NAMP
Genes (11): ACSL4, EIF2AK2, FLT3LG, GADD45G, IL1B, JUN, NFKBIA, NLRP3, NRG1, PRKCQ, SLC40A1
